Paper: PMC8024915 (part 1 of 3)
Source: Rummagene, which extracts columns of genes from supplementary tables. Genes are given as human symbols even where the study used another organism, and not in the table's order.

Column: mmc6.xlsx-Supplement_Table_5-Table_5_Analysis_of_parental_tumor_tissue_composition_before_in_vitro_culture
Genes (2316): A2M, AASDHPPT, ABCG2, ABHD14A, ABHD17A, ABHD5, ABL2, ABLIM1, ACAP1, ACLY, ACOT13, ACSL3, ACTA2, ACTB, ACTG1, ACTL6A, ACTN1, ACTN4, ACTR10, ACTR2, ACTR3, ACVRL1, ACYP1, ADA2, ADAM10, ADAMTS1, ADCY3, ADD1, ADD3, ADGRB3, ADGRF5, ADGRL4, ADGRV1, ADH5, ADI1, ADIRF, AGR2, AGR3, AGRN, AGT, AGTRAP, AHCYL1, AHI1, AHNAK, AHSA1, AIF1, AIG1, AIM2, AK6, AKAP12, AKAP13, AKR1A1, AKR1B1, AKR7A2, ALDH1A1, ALDH1A2, ALDH2, ALOX5, ALPL, ALYREF, AMOT, ANAPC11, ANAPC13, ANGPT2, ANGPTL4, ANKRD12, ANKRD29, ANLN, ANP32B, ANP32E, ANXA1, ANXA2, ANXA3, ANXA4, ANXA5, ANXA6, ANXA7, AOAH, AP1S2, AP2S1, APBB1IP, APLP1, APLP2, APMAP, APOBEC3A, APOBEC3B, APOBEC3G, APOC1, APOE, APOLD1, APOO, APP, APRT, AQP1, ARF1, ARG2, ARGLU1, ARHGAP11A, ARHGAP29, ARHGAP30, ARHGDIB, ARHGEF12, ARHGEF17, ARID5B, ARL1, ARL15, ARL3, ARL4C, ARL6IP1, ARLN, ARPC1B, ARPC2, ARPC3, ARPC4, ARPC5, ARPC5L, ARRB2, ASAH1, ASAP1, ASCL1, ASGR1, ASPDH, ASPM, ASRGL1, ASXL1, ATAD2, ATAD3A, ATOX1, ATP1A1, ATP1B1, ATP1B3, ATP5F1E, ATP5IF1, ATP5MC1, ATP5MC2, ATP5MF, ATP5MG, ATP5MJ, ATP5MK, ATP5PD, ATP5PF, ATP6V0B, ATP6V0E1, ATP6V0E2, ATP6V1B2, ATP6V1D, ATP6V1E1, ATP6V1F, ATP6V1G1, ATRAID, ATRX, AURKA, AURKB, AXL, AZGP1, B2M, B4GAT1, B9D1, BACH1, BAG1, BAMBI, BANF1, BASP1, BAX, BAZ2B, BCAM, BCAP31, BCL2A1, BCR, BDNF, BEND7, BEX1, BEX2, BEX3, BEX4, BGN, BHLHE40, BID, BIN2, BIRC5, BLCAP, BLOC1S2, BLVRA, BLVRB, BMP7, BMPR2, BNIP2, BNIP3L, BOC, BOD1, BOD1L1, BORCS7, BRCA1, BRD7, BRI3, BSG, BST2, BTF3, BTG1, BTG2, BTG3, BTNL9, BUB3, BUD23, BUD31, C11orf58, C11orf96, C12orf57, C14orf180, C15orf61, C1GALT1C1, C1QA, C1QB, C1QBP, C1QC, C1QTNF1, C1R, C1S, C1orf122, C1orf162, C1orf56, C5AR1, C9orf40, C9orf72, CA8, CACYBP, CADM2, CALCRL, CALD1, CALM1, CALM2, CALM3, CALR, CALY, CAMK2B, CAMK2N1, CAMLG, CAP1, CAPG, CAPN2, CAPNS1, CAPZA1, CAPZB, CARD16, CARHSP1, CASKIN2, CASP1, CASP4, CAT, CAV1, CAV2, CAVIN1, CAVIN2, CAVIN3, CBR1, CBX3, CBX5, CCDC102B, CCDC112, CCDC181, CCDC34, CCDC50, CCDC80, CCDC85B, CCDC91, CCK, CCL26, CCL3, CCL3L1, CCL4, CCL4L2, CCL5, CCN1, CCN2, CCNA1, CCNA2, CCNB1, CCNB2, CCND1, CCND3, CCNH, CCNI, CCNY, CCT3, CCT8, CD14, CD151, CD164, CD1D, CD2, CD24, CD247, CD27, CD300E, CD320, CD34, CD36, CD37, CD3D, CD3E, CD3G, CD4, CD44, CD47, CD48, CD52, CD53, CD55, CD59, CD63, CD68, CD69, CD7, CD74, CD81, CD83, CD86, CD8A, CD9, CD93, CD99, CDA, CDC20, CDC37, CDC42, CDC42SE2, CDCA3, CDCA5, CDCA8, CDH1, CDH2, CDH5, CDK1, CDKN2A, CDKN2C, CDKN2D, CDKN3, CDO1, CEBPB, CEBPD, CEBPG, CELF2, CELF4, CENPA, CENPF, CENPH, CENPK, CENPM, CENPN, CENPU, CENPW, CEP15, CEP20, CEP55, CEP70, CERS2, CETN3, CFAP68, CFD, CFH, CFI, CFL1, CFLAR, CFP, CHCHD2, CHD1, CHGA, CHGB, CHL1, CHLSN, CHMP5, CHRNA3, CHST12, CIAO2B, CIB1, CIMAP1B, CIRBP, CISD1, CIT, CITED1, CITED4, CKAP2, CKAP2L, CKAP5, CKB, CKS1B, CKS2, CLDN3, CLDN4, CLDN5, CLDN7, CLDN9, CLEC12A, CLEC14A, CLEC2B, CLEC2D, CLEC4A, CLEC7A, CLGN, CLIC1, CLIC4, CLSTN1, CLTA, CLU, CMC1, CMC2, CMPK1, CMTM6, CMYA5, CNIH2, CNIH4, CNN3, CNPY2, CNPY3, COA4, COA6, COCH, COL15A1, COL18A1, COL1A2, COL21A1, COL3A1, COL4A1, COL4A2, COL6A1, COL6A2, COL8A1, COL9A2, COLEC11, COMMD4, COMT, COMTD1, COPE, COPRS, COPS5, COPS9, COPZ1, COQ10A, CORO1A, COTL1, COX14, COX17, COX20, COX4I1, COX4I2, COX5A, COX5B, COX6A1, COX6A2, COX6B1, COX6C, COX7A2, COX7B, COX7C, COX8A, COXFA4, COXFA4L2, CPD, CPE, CPEB1, CPM, CPPED1, CPVL, CRABP2, CRB1, CREG1, CRELD1, CRELD2, CRIM1, CRIP2, CRK, CRYAB, CRYL1, CRYM, CSDE1, CSF3R, CSK, CSNK1A1, CSRP1, CSRP2, CST3, CST7, CSTA, CSTB, CSTF3, CTNNA1, CTNNB1, CTNND1, CTSB, CTSC, CTSD, CTSF, CTSH, CTSL, CTSS, CTSV, CTSW, CTSZ, CUTA, CXADR, CXCL16, CXCL8, CXCR4, CYB5A, CYB5R1, CYB5R3, CYBA, CYBB, CYCS, CYFIP2, CYRIB, CYSTM1, CYTH2, CYTH4, CYTIP, CYYR1, DAAM1, DAD1, DAPL1, DAZAP2, DBF4, DBI, DBNL, DCBLD2, DCLK1, DCN, DCTN2, DCTN3, DCTN6, DCXR, DDAH2, DDIT3, DDIT4, DDR1, DDX17, DDX24, DDX27, DDX39A, DDX3X, DECR1, DEK, DENND11, DEPDC1, DEPP1, DHFR, DHPS, DHRS3, DHRS7, DIAPH3, DIPK2B, DIRAS3, DKK3, DKK4, DLC1, DLGAP5, DLL4, DMKN, DMXL2, DNAJA1, DNAJB1, DNAJB9, DNAJC12, DNAJC19, DNASE1L3, DNER, DOCK6, DOCK8, DOCK9, DOK2, DPM1, DPM3, DPP7, DRC11, DSP, DSTN, DTYMK, DUSP1, DUSP2, DUSP23, DUSP26, DUSP6, DUT, DYNLL1, DYNLRB1, DYNLT1, DZIP3, EBP, ECE1, ECH1, ECHDC2, ECI1, ECM1, ECRG4, ECT2, EDF1, EDN1, EDNRB, EEF1A1, EEF1A2, EEF1B2, EEF1D, EEF1E1, EFCAB14, EFEMP2, EFHD1, EFHD2, EFNA1, EFNB2, EGFL7, EGLN1, EGR1, EHBP1L1, EHD2, EHD4, EID1, EIF1, EIF1AX, EIF1B, EIF2AK2, EIF3E, EIF3F, EIF3K, EIF3L, EIF3M, EIF4A2, EIF4A3, EIF4G2, EIF5, ELF1, ELF3, ELK3, ELOB, ELOC, EMC4, EMC7, EMC9, EMCN, EMP1, EMP2, EMP3, ENAH, ENC1, ENDOG, ENG, ENO1, ENO2, ENPP2, ENSA, ENTPD1, EPAS1, EPCAM, EPHB6, EPHX1, EPHX2, EPS8, ERG, ERGIC3, ERH, ERICH5, ERLEC1, ERP29, ERP44, ESAM, ESD, ETFB, ETFRF1, ETS1, ETS2, ETV4, ETV5, ETV6, EVA1B, EVI2B, EVL, EXOC3L2, EXOSC8, EYA4, EZR, F10, F2R, F3, F8, FAAP20, FABP5, FABP7, FAM107A, FAM110D, FAM111A, FAM167B, FAM174A, FAM181B, FAM216A, FAM229B, FAM3B, FAM3C, FANCI, FAU, FBLIM1, FBXL5, FBXO16, FBXO2, FCER1G, FCGR2A, FCGRT, FCHO2, FCN1, FCN3, FDFT1, FEN1, FEZ1, FEZ2, FGF12, FGFR1, FGGY, FGL2, FGR, FHL1, FHL2, FILIP1, FILIP1L, FIS1, FKBP11, FKBP1A, FKBP2, FKBP3, FKBP9, FLNA, FLNB, FLT1, FLT4, FLYWCH2, FMC1, FMNL1, FMO5, FMOD, FN1, FNDC3B, FOLR1, FOS, FOSB, FOSL2, FOXC1, FOXP1, FOXS1, FPR1, FRA10AC1, FRAT2, FRYL, FRZB, FSCN1, FSTL1, FTH1, FTL, FXYD1, FXYD3, FXYD5, FXYD6, FYB1, FYN, FZD4, FZD7, GABARAPL2, GADD45G, GAL, GALNT10, GALNT18, GAPDH, GAS1, GAS6, GATA3, GBP4, GCA, GCSH, GDAP1, GDI2, GET1, GFOD1, GGT5, GHITM, GIMAP1, GIMAP4, GIMAP7, GIMAP8, GINS2, GJA1, GJA4, GLIPR1, GLIPR2, GLRX, GLTP, GLUL, GMFG, GMNN, GMPR, GNAI2, GNAI3, GNAQ, GNAS, GNB1, GNB2, GNB3, GNG11, GNG4, GNG5, GOLM1, GOT1, GPC3, GPCPD1, GPHA2, GPM6B, GPR34, GPRC5C, GPSM3, GPX3, GPX4, GRB10, GRB2, GRK2, GRN, GSN, GSPT1, GSTK1, GSTO1, GSTO2, GSTP1, GSTZ1, GTF2A2, GTF2H5, GTSE1, GUCY1A1, GUCY1B1, GYPC, GZMA, GZMH, GZMK, GZMM, H1-10, H1-2, H2AC25, H2AC6, H2AJ, H2AZ1, H2AZ2, H2BC21, H3-3A, H3-3B, H4C3, HACD3, HAGH, HAX1, HCFC1R1, HCK, HCLS1, HCST, HDAC7, HDDC2, HDDC3, HDGF, HDGFL3, HEBP1, HECTD1, HECW2, HEG1, HERPUD1, HES1, HES4, HES6, HEXB, HEY1, HIBCH, HIGD1A, HIGD1B, HIGD2A, HINT1, HINT2, HIPK2, HLA-A, HLA-B, HLA-C, HLA-DMA, HLA-DMB, HLA-DPA1, HLA-DPB1, HLA-DQA1, HLA-DQB1, HLA-DRA, HLA-DRB1, HLA-DRB5, HLA-E, HLA-F, HMGB1, HMGB2, HMGB3, HMGN1, HMGN2, HMGN3, HMMR, HNMT, HNRNPA1, HNRNPA2B1, HNRNPU, HOOK2, HOPX, HP1BP3, HSBP1, HSD17B11, HSP90AA1, HSP90AB1, HSP90B1, HSPA1A, HSPA2, HSPA5, HSPA9, HSPB1, HSPB3, HSPE1, HSPG2, HTATIP2, HTATSF1, HTRA1, HYAL2, HYLS1, ICAM2, ICAM3, ID1, ID2, ID3, ID4, IDI1, IER2, IER3, IER3IP1, IER5, IER5L, IFI16, IFI27, IFI27L1, IFI6, IFIT1, IFITM1, IFITM2, IFITM3, IFNGR1, IFNGR2, IFTAP, IGFBP2, IGFBP3, IGFBP4, IGFBP5, IGFBP6, IGFBP7, IGSF1, IGSF6, IKZF1, IL10RA, IL13RA1, IL1B, IL32, IL3RA, IL6R, IL6ST, IL7R, ILF2, ILK, IMMP1L, INAFM1, ING2, INSM1, INSR, INTS6, IP6K2, IQGAP1, IRAK3, IRF1, IRF2BP2, IRS2, IRX3, ISCA2, ISG15, ISG20, ISLR, ISOC2, ISYNA1, ITFG1, ITGA1, ITGA5, ITGA6, ITGB1, ITGB2, ITGB3BP, ITM2A, ITM2B, ITM2C, ITPR2, ITPRID2, ITPRIPL2, IVNS1ABP, JAG1, JAG2, JAK1, JAM2, JAML, JCAD, JKAMP, JPT1, JTB, JUN, JUNB, JUND, KANK1, KANK2, KANK3, KANSL1, KCNE4, KCNJ6, KCNK1, KCNK15, KDELR1, KDELR3, KDR, KIAA0930, KIF14, KIF18A, KIF20B, KIF21A, KIF22, KIF23, KIF2A, KIF5B, KIFC1, KLC1, KLF2, KLF4, KLF6, KLF9, KLHDC3, KLHDC9, KMT2E, KNL1, KNSTRN, KPNA2, KREMEN1, KRT18, KRT19, KRT8, KRTCAP2, LACTB2, LAGE3, LAMA4, LAMB2, LAMP2, LAMTOR2, LAMTOR4, LAP3, LAPTM4A, LAPTM4B, LAPTM5, LAYN, LCK, LCMT1, LCN1, LCP1, LCP2, LDB2, LDHA, LDHB, LEPROT, LEPROTL1, LGALS1, LGALS2, LGALS3, LGALS3BP, LHB, LHFPL6, LHX3, LIFR, LILRA5, LILRB2, LILRB3, LIMA1, LIMCH1, LIMD2, LIMS1, LIMS2, LITAF, LMAN1, LMAN2, LMBR1, LMCD1, LMNA, LMO2, LMO7, LPAR6, LPP, LRATD1, LRIG1, LRPAP1, LRR1, LRRC32, LRRC4C, LRRFIP1, LSM3, LSM4, LSM5, LSM6, LSM8, LSP1, LST1, LTA4H, LTAP1, LTB, LTBP1, LTBP4, LUZP1, LY6E, LY6H, LY86, LYAR, LYN, LYPD1, LYRM1, LYRM2, LYRM7, LYST, LYZ, MACF1, MACROH2A1, MAD2L1, MAFB, MAGED2, MAGEF1, MAGOHB, MAGT1, MAL2, MANF, MAP1B, MAP1LC3B, MAP3K1, MAP3K11, MAP4, MAP4K4, MAPK10, MAPK3, MAPKAPK3, MAPT, MARCKS, MARCKSL1, MAST4, MAZ, MB, MBD2, MBNL1, MBP, MCAM, MCF2L, MCL1, MCTS1, MCUB, MDH1, MDK, MEAF6, MED31, MEF2A, MEF2C, MEIS2, MESD, MEST, METRN, METRNL, MFGE8, MFSD1, MGAT1, MGMT, MGP, MGST1, MGST2, MGST3, MIA, MICOS13, MICU2, MIDN, MIEN1, MIF, MIS18A, MIS18BP1, MKI67, MKNK2, MLF1, MLF2, MMAB, MMP23B, MMRN2, MND1, MNDA, MOB1A, MORF4L2, MORN2, MPC1, MPC2, MPDZ, MPEG1, MPG, MPRIP, MPZL2, MRPL17, MRPL18, MRPL20, MRPL21, MRPL40, MRPL41, MRPL51, MRPL54, MRPL55, MRPL57, MRPS11, MRPS21, MRPS23, MRPS33, MRPS6, MS4A6A, MS4A7, MSI2, MSMP, MSN, MSRB2, MSX1, MT-ATP6, MT-CO1, MT-CO2, MT-CO3, MT-CYB, MT-ND1, MT-ND2, MT-ND3, MT-ND4, MT-ND4L, MT-ND5, MT1E, MT1X, MT2A, MTIF3, MTPN, MTUS1, MXD3, MXD4, MXRA7, MYADM, MYCT1, MYDGF, MYH9, MYL12A, MYL12B, MYL6, MYL6B, MYL9, MYLK, MYO1B, MYO1C, MYO1F, MYO6, MYO9B, MZT1, MZT2B, N4BP2L1, NAA20, NAAA, NABP1, NACA, NAGK, NAIP, NALF1, NAMPT, NANS, NAP1L1, NASP, NAT14, NAXE, NCAM1, NCAPG, NCF1, NCF2, NCKAP1, NCKAP1L, NCOA4, NCOR2, NDC80, NDFIP1, NDRG1, NDRG2, NDRG4, NDUFA1, NDUFA12, NDUFA2, NDUFA5, NDUFA6, NDUFA8, NDUFAB1, NDUFB10, NDUFB11, NDUFB2, NDUFB4, NDUFB5, NDUFB6, NDUFC1, NDUFC2, NDUFS2, NDUFS3, NDUFS5, NDUFS7, NDUFV2, NEBL, NECTIN2, NEDD8, NEFL, NEFM, NEK2, NELFCD, NENF, NEU1, NEURL1B, NFE2L2, NFIA, NFIB, NFIX, NFKBIA, NFKBIZ, NGB, NGDN, NHERF1, NHERF2, NIBAN1, NICOL1, NINJ1, NIT2, NKG7, NKTR, NKX2-5, NLRP1, NME1, NME4, NME7, NNAT, NOP10, NOP53, NOSTRIN, NOTCH1, NOTCH3, NOTCH4, NPC2, NPDC1, NPM1, NPNT, NPTX1, NPTX2, NR2F1, NR2F2, NR4A2, NREP, NRGN, NRN1, NRP1, NRP2, NRXN1, NSA2, NSG1, NT5DC2, NT5E, NTNG1, NUAK1, NUCB1, NUCB2, NUCKS1, NUCLEOLIN, NUDCD2, NUDT1, NUDT14, NUF2, NUP214, NUP37, NUPR1, NUPR2, NUSAP1, NXPH4, OARD1, OAZ1, OAZ2, OCIAD1, ODC1, OGFRL1, ORC6, ORMDL2, OSBPL1A, OSBPL8, OST4, OTOS, P2RY13, P4HB, P4HTM, PABPC1, PACRG, PACSIN2, PAFAH1B3, PAIP2, PAK2, PAK3, PALLD, PALMD, PAPPA2, PAPSS1, PARK7, PARM1, PARP14, PARVA, PAX6, PBK, PCBD1, PCBP1, PCBP2, PCDH17, PCDH9, PCGF2, PCLAF, PCLO, PCMT1, PCNA, PCOLCE, PCOLCE2, PCP4L1, PCSK1, PCSK1N, PDCD4, PDCD5, PDCD6, PDE4DIP, PDGFB, PDGFD, PDGFRB, PDIA3, PDIA4, PDIA6, PDK4, PDLIM1, PDLIM2, PDLIM5, PDLIM7, PDZD11, PDZD8, PEA15, PEBP1, PEBP4, PECAM1, PEG10, PERP, PFDN2, PFDN5, PFN1, PFN2, PGAM1, PGAM2, PGAP4, PGF, PGK1, PGLS, PGRMC1, PHACTR1, PHACTR3, PHB1, PHF19, PHGDH, PHKB, PHLDA1, PHPT1, PHYHD1, PICALM, PIGC, PIGP, PIGT, PIGX, PIK3C2A, PIK3R1, PIK3R3, PILRA, PIMREG, PIN1, PINK1, PITX1, PITX2, PKIB, PKM, PKN1, PKP2, PKP4, PLAAT4, PLAC8, PLAC9, PLAGL1, PLAT, PLAUR, PLBD1, PLCB1, PLD3, PLEC, PLEK, PLEKHA5, PLEKHB1, PLEKHO1, PLK1, PLLP, PLP2, PLPP1, PLPP2, PLPP3, PLPP5, PLTP, PLVAP, PLXDC1, PLXDC2, PLXNA2, PLXND1, PMAIP1, PMEPA1, PMP22, PMVK, PNISR, PNKD, PNPLA8, PNRC1, POC1A, PODXL, PODXL2, POLE4, POLR2F, POLR2K, POLR2L, POLR3A, POMC, POMP, POU2F2, PPA1, PPCS, PPDPF, PPFIA2, PPFIBP1, PPIA, PPIB, PPIC, PPIG, PPP1CA, PPP1CB, PPP1CC, PPP1R14A, PPP1R14B, PPP1R15A, PPP1R17, PPP1R35, PPP2R2B, PPP2R5C, PPT1, PRCP, PRDX1, PRDX2, PRDX3, PRDX4, PRDX5, PRDX6, PRELID1, PRELP, PREX1, PREX2, PRKAG1, PRKAR1A, PRKCB, PRNP, PROCR, PROX1, PRPF38B, PRPF40A, PRR13, PRR15, PRRG4, PRSS23, PRUNE2, PSAP, PSAT1, PSENEN, PSIP1, PSMA3, PSMB1, PSMB5, PSMB8, PSMB9, PSMC3IP, PSMC5, PSMC6, PSMD4, PSME1, PSME2, PSMG1, PSMG2, PTBP1, PTEN, PTGES3, PTH1R, PTK2, PTMA, PTMS, PTN, PTP4A2, PTP4A3, PTPN12, PTPN14, PTPN2, PTPN6, PTPRB, PTPRC, PTPRE, PTPRF, PTPRG, PTPRM, PTS, PTTG1, PTTG1IP, PUF60, PYCARD, PYCR2, QKI, RAB11FIP1, RAB13, RAB25, RAB2A, RAB31, RAB32, RAB34, RAB3B, RAB3C, RAC1, RAC2, RACGAP1, RACK1, RAD21, RAD51AP1, RAD51C, RALGAPA1, RALGAPA2, RAMAC, RAMP1, RAMP2, RAMP3, RAN, RANBP1, RAP1A, RAP1B, RAPGEF1, RAPGEF2, RARRES2, RASAL2, RASD1, RASEF, RASIP1, RBBP7, RBBP8, RBFOX3, RBM3, RBM8A, RBMS1, RBMX, RBP1, RBP4, RBP7, RBPMS, RCAN2, RCCD1, RCN2, RCSD1, RDH10, RDM1, RDX, REEP4, REEP5, REL, RERGL, RESF1, RETREG1, REXO2, REXO5, RFC4, RFK, RFLNB, RFX4, RGCC, RGS1, RGS10, RGS16, RGS19, RGS2, RGS5, RHBDL1, RHEB, RHOA, RHOB, RHOBTB3, RHOC, RHOG, RHOQ, RHOU, RIC3, RILPL2, RIMBP2, RIMS2, RIPOR2, RNASE1, RNASE6, RNASET2, RNF128, RNF130, RNF149, RNF175, RNF181, RNF213, RNMT, RNPEPL1, ROBO4, ROCK1, ROCK2, ROGDI, ROR1, RORB, RPA3, RPAIN, RPGR, RPL10, RPL10A, RPL11, RPL12, RPL13, RPL13A, RPL14, RPL15, RPL18, RPL18A, RPL19, RPL21, RPL22, RPL23, RPL23A, RPL24, RPL26, RPL27, RPL27A, RPL28, RPL29, RPL3, RPL30, RPL31, RPL32, RPL34, RPL35, RPL35A, RPL36, RPL37, RPL37A, RPL38, RPL39, RPL4, RPL41, RPL5, RPL6, RPL7, RPL7A, RPL8, RPL9, RPLP0, RPLP1, RPLP2, RPN2, RPRM, RPS11, RPS12, RPS13, RPS14, RPS15, RPS15A, RPS16, RPS18, RPS19, RPS2, RPS20, RPS21, RPS23, RPS24, RPS25, RPS26, RPS27, RPS27A, RPS27L, RPS28, RPS29, RPS3, RPS3A, RPS4X, RPS5, RPS6, RPS6KA2, RPS7, RPS8, RPS9, RPSA, RRAS, RRM1, RRM2, RSPH1, RSPO3, RSRP1, RTL8A, RTN1, RTN4, RUNX1T1, RUVBL2, RXRA, S100A1, S100A10, S100A11, S100A12, S100A13, S100A16, S100A4, S100A6, S100A8, S100A9, S100B, S1PR1, SAE1, SAMHD1, SAMM50, SAMSN1, SAP18, SAP30, SARAF, SAT1, SAT2, SAXO6, SBDS, SCAF11, SCARB1, SCARB2, SCCPDH, SCD5, SCG2, SCG3, SCG5, SCML1, SCN1B, SCNN1A, SCP2, SCRG1, SDC2, SDC3, SDC4, SDCBP, SDF2L1, SDF4, SDHC, SEC11A, SEC11C, SEC14L1, SEC61B, SEC61G, SELENOH, SELENOK, SELENOM, SELENOS, SEM1, SEMA3G, SERBP1, SERP1, SERPINA1, SERPINB1, SERPINB6, SERPINF1, SERPING1, SERPINH1, SERTM1, SETX, SEZ6L, SEZ6L2, SF3B1, SF3B5, SF3B6, SGCE, SGK1, SGO1, SGO2, SH3BGRL, SH3BGRL3, SH3BP5, SH3GLB1, SHC2, SHCBP1, SHE, SHISA5, SIGIRR, SIVA1, SIX1, SKA2, SKAP2, SKIL, SKP1, SLC11A1, SLC16A2, SLC25A29, SLC25A4, SLC25A5, SLC25A6, SLC27A3, SLC2A3, SLC31A2, SLC35B1, SLC3A2, SLC44A2, SLC7A7, SLCO2A1, SLFN5, SLPI, SMAP2, SMARCA1, SMC2, SMC4, SMCHD1, SMCO4, SMDT1, SMIM18, SMIM19, SMIM26, SMS, SMYD2, SNAP25, SNRK, SNRPB, SNRPB2, SNRPD1, SNRPD3, SNRPE, SNU13, SNUPN, SNX10, SNX2, SOCS2, SOCS3, SOD1, SOD2, SOD3, SON, SORBS2, SORL1, SOX17, SOX18, SOX2, SOX4, SOX6, SOX9, SP100, SP110, SPA17, SPAG5, SPARC, SPARCL1, SPATS2, SPATS2L, SPC25, SPCS1, SPCS2, SPCS3, SPI1, SPINT1, SPINT2, SPOCK2, SPRY1, SPTAN1, SPTBN1, SPTSSA, SQSTM1, SRGAP3, SRGN, SRP14, SRP9, SRSF3, SRSF4, SRSF7, SRSF9, SSB, SSBP2, SSC5D, SSNA1, SSR2, SSR4, SSX2IP, ST13, STEAP4, STK17A, STK17B, STK32C, STK33, STK4, STMN1, STMN2, STMP1, STOM, STRAP, STX10, STX11, STXBP2, SUB1, SULF2, SUMO1, SUMO2, SUPT16H, SUPT4H1, SURF1, SURF2, SUSD4, SWAP70, SWI5, SYNE2, SYNGR2, SYNPO, SYNPR, SYP, SYT1, SYT14, SYT17, SYT5, SYTL4, TACC1, TACC3, TACSTD2, TADA3, TAF7, TAF9, TAGAP, TAGLN, TAGLN2, TAGLN3, TALDO1, TAMALIN, TAPBP, TBC1D10C, TBCA, TBCC, TBX19, TBX2, TBX3, TBXAS1, TCEA3, TCEAL2, TCEAL3, TCEAL4, TCF4, TCIM, TCIRG1, TCTN1, TDRD9, TECR, TENT5A, TERF2IP, TFPI, TGFB1, TGFB1I1, TGFBI, TGFBR2, TGM2, TGOLN2, THBD, THEMIS2, THOC7, THY1, THYN1, TIE1, TIGAR, TIMM17B, TIMP1, TIMP2, TIMP3, TINAGL1, TIPRL, TJP1, TK1, TKT, TLE4, TLE5, TLN1, TLR4, TM4SF1, TM4SF18, TM7SF2, TMA7, TMBIM6, TMCO1, TMED2, TMED3, TMED4, TMEM106C, TMEM107, TMEM109, TMEM123, TMEM130, TMEM134, TMEM141, TMEM147, TMEM14A, TMEM14B, TMEM14C, TMEM158, TMEM160, TMEM165, TMEM176A, TMEM176B, TMEM190, TMEM204, TMEM205, TMEM208, TMEM238, TMEM245, TMEM50A, TMEM59, TMEM59L, TMEM61, TMEM70, TMEM80, TMEM88, TMEM98, TMOD1, TMOD3, TMPO, TMSB10, TMSB4X, TMT1A, TMX4, TNFAIP2, TNFAIP3, TNFRSF12A, TNFRSF14, TNFRSF1A, TNFRSF1B, TNFSF10, TNFSF13B, TNNT1, TNS1, TNS2, TOB1, TOMM20, TOP2A, TOR3A, TPBG, TPD52, TPD52L1, TPM1, TPM2, TPM3, TPM4, TPRKB, TPT1, TPX2, TRAF3IP3, TRAPPC4, TRDN, TREM1, TREM2, TRIB1, TRIM2, TRIM56, TRIP6, TRMT112, TROAP, TRPM3, TSC2, TSC22D3, TSC22D4, TSG101, TSNAX, TSPAN1, TSPAN12, TSPAN13, TSPAN14, TSPAN15, TSPAN7, TSPO, TSPYL2, TST, TSTD1, TTC3, TTC39C, TTK, TTYH1, TUBA1A, TUBA1B, TUBA1C, TUBA4A, TUBB, TUBB2A, TUBB2B, TUBB4B, TUBB6, TUBG1, TUSC3, TWF2, TXN, TXNDC12, TXNDC15, TXNIP, TXNL1, TXNL4A, TYMP, TYMS, TYROBP, UACA, UBA2, UBA52, UBAC2, UBALD2, UBB, UBE2A, UBE2B, UBE2C, UBE2D2, UBE2D3, UBE2E3, UBE2J1, UBE2L6, UBE2M, UBE2R2, UBE2S, UBE2T, UBL5, UBXN8, UCHL1, UCHL3, UCP2, UQCC2, UQCR10, UQCRB, UQCRFS1, UQCRH, UQCRQ, USH1C, USP11, USP15, UTRN, UXT, VAMP2, VAMP5, VAMP8, VASP, VBP1, VCAN, VDAC1, VDAC2, VDAC3, VEPH1, VGF, VGLL4, VIM, VMO1, VMP1, VPS29, VRK1, VSIG10, VSIR, VWA1, VWA5A, VWF, WARS1, WAS, WASF2, WASHC3, WASHC4, WDR1, WDR83OS, WFDC2, WNK2, WNT6, WSB1, WWTR1, XAF1, XBP1, XRCC6, YBX1, YBX2, YBX3, YEATS4, YIF1A, YIPF2, YIPF5, YIPF6, YPEL5, YWHAB, YWHAE, YWHAH, ZBTB20, ZBTB38, ZCRB1, ZDHHC12, ZEB1, ZEB2, ZFAND5, ZFHX3, ZFHX4, ZFP36, ZFP36L1, ZFP36L2, ZMAT3, ZMYND10, ZMYND8, ZNF331, ZNF706, ZWINT, ZYX
